Paper: PMC7289917
Source: Rummagene, which extracts columns of genes from supplementary tables. Genes are given as human symbols even where the study used another organism, and not in the table's order.

Column: fcell-08-00456.nxml--Unnamed_1
Caption: case by case basis, the embryo displays several types of organ malformations and/or dysfunctions (**Table 1**)  Overview of studies examining the involvement of key histone modifying enzymes and histone variants in zebrafish developmentCMLO3HDAC1HDAC3HDAC4HDAC5*HDACsJMJD3KAT2a and bKAT7KDM6baKDM7KMT2AKMT2DLSD1MOZPHF8PRDM3 and 16PRMT1PRMT5PRMT6SETDB2SET7/9SETD7SMYD3SMYD4SMYD5H2Af1oH2A.FVH2A.Z.2H3.3macroH2A1 and 2
Genes (18): KAT6A, KAT7, SMYD5, SMYD4, SMYD3, KMT2D, SETD7, PRMT6, PRMT5, KDM6B, SETDB2, HDAC4, KDM1A, HDAC3, KMT2A, PHF8, HDAC1, PRMT1
